Source: Rummagene, which extracts columns of genes from supplementary tables. Genes are given as human symbols even where the study used another organism, and not in the table's order.

Genes (18): ABCB1, ADRA2A, BDNF, CNR1, COMT, CYP2C19, CYP2D6, DRD1, DRD2, DRD3, DRD4, GHRL, HTR2A, HTR2C, LEP, SLC6A2, SLC6A3, UGT1A1
Column: v1.xml-Table_1-Gene

Paper: PMC10443929
